Paper: PMC9776641
Source: Rummagene, which extracts columns of genes from supplementary tables. Genes are given as human symbols even where the study used another organism, and not in the table's order.

Column: diagnostics-12-03067.pdf-2-Unnamed_0
Genes (9): KLHL42 BCAR1 ANK1 ANKRD55 WARS1 GLS2 P2RX2 TLE1 ZMIZ1
